Paper: PMC12881181
Source: Rummagene, which extracts columns of genes from supplementary tables. Genes are given as human symbols even where the study used another organism, and not in the table's order.

Column: 125_2025_6620_MOESM1_ESM.pdf-6-Gene
Genes (8): HHEX NKX6-1 INS PDX1 CHGA NKX2-2 PERCC1 MNX1
